Paper: PMC5963282
Source: Rummagene, which extracts columns of genes from supplementary tables. Genes are given as human symbols even where the study used another organism, and not in the table's order.

Column: v1.xml-Table_1-Unnamed_0
Genes (10): SLC12A7 SLC26A7 SLC4A1 SLC4A3 SLC4A4 SLC4A9 SLC9A1 SLC9A3 SLC9A6 SLC9A9

Column: v1.xml-Table_1-Gene
Genes (8): ATP1A2 SLC12A7 SLC4A1 SLC4A2 SLC4A3 SLC4A4 SLC4A8 SLC4A9
